Paper: PMC9438339
Source: Rummagene, which extracts columns of genes from supplementary tables. Genes are given as human symbols even where the study used another organism, and not in the table's order.

Column: 13045_2022_1342_MOESM2_ESM.xlsx-Supplementary_Table_2-Unnamed_32; 13045_2022_1342_MOESM2_ESM.xlsx-Supplementary_Table_6-Unnamed_173
Caption: A total of **2**  Additional file 2: Data required to reproduce the results shown in Tables S2–S8
Genes (5): TP53, BRAF, KRAS, APC, NRAS
